Paper: PMC5390244
Source: Rummagene, which extracts columns of genes from supplementary tables. Genes are given as human symbols even where the study used another organism, and not in the table's order.

Column: mmc2.xlsx-Table_S1C-iPSC_Clone_Number
Caption: describe the 222 individuals for which we successfully obtained at least one iPSC line (**Table S1**)  Table S1. Phenotype Information for Participants in iPSCORE Collected at Enrollment and Identifiers for Cell Lines and Genomic Data, Related to Figure 1
Genes (8): C2 C3 C4A C5 C6 C7 C9 SUPT20H

Column: mmc6.xlsx-GWASriskGenotypes_indiv_v2_txt-Mapped_gene
Caption: risk allele genotypes from the germline samples of the 222 participants (Figure 1A and **Table S5**)  Table S5. Genotype Data from 222 Germline Samples at 2,571 GWAS SNPs Measured by the HumanCoreExome BeadChip, Related to Figure 5
Genes (971): ABCA1 ABCB11 ABCC4 ABCF2 ABCG2 ABCG8 ABHD12 ABI2 ABO ACAD10 ACADL ACADS ACAN ACBD4 ACE ACKR1 ACOXL ADAD1 ADAM19 ADAMTS17 ADAMTS18 ADAMTS6 ADAMTS7 ADAMTSL3 ADAP2 ADCY3 ADCY5 ADGRG6 ADH7 ADIPOQ ADK ADRA1A AFF1 AGBL1 AGBL3 AGER AGXT2 AIRE AKAP19 AKR1C3 AKR1C4 ALDH2 ALDH7A1 ALG14 ALMS1 ANGPTL4 ANK1 ANK3 ANKLE1 ANKRD55 ANTXR1 ANXA3 ANXA9 AOPEP APEH APOA5 APOB APOC1 APOE APOH APOL1 ARAP1 ARHGAP10 ARHGAP22 ARHGAP24 ARHGAP31 ARHGEF3 ARID5B ARL15 ARMC2 ARMS2 ARPC1A ARSA ARSL ASAP3 ASH2L ASPM ASTN2 ATAD5 ATF7IP ATG16L1 ATOH7 ATP10D ATP11A ATP1B1 ATP2B1 ATP6V0A2 ATXN2 ATXN2L B4GALT1 BABAM1 BACH1 BACH2 BAG6 BAK1 BANK1 BARD1 BARX1 BATF BAZ1B BAZ2B BCAP29 BCAS3 BCHE BCL11A BCO2 BDNF BEGAIN BEST1 BET1L BLTP3A BMP4 BNC2 BOLL BPTF BRAP BRCA2 BRF1 BRSK1 BTBD9 BTNL2 BUD13 C11orf65 C14orf39 C1QTNF6 C1QTNF7 C1orf141 C1orf185 C4BPB CA1 CABCOCO1 CABLES1 CACNA1C CACNA1S CACNB2 CACNB4 CADM2 CAMK2B CAMKMT CAPN15 CAPN3 CAPZA1 CAPZB CARD9 CARMIL1 CASP7 CASR CASZ1 CAV1 CBLB CBS CBX7 CCDC141 CCDC170 CCDC57 CCDC63 CCDC85A CCDC88A CCHCR1 CCND3 CCNY CCR6 CD226 CD276 CD40 CD58 CD6 CD69 CD80 CD86 CDC123 CDH13 CDHR3 CDK10 CDK5RAP1 CDK5RAP2 CDK6 CDKAL1 CELSR2 CENPE CENPU CENPW CEP43 CEP89 CETP CFAP251 CFB CFH CHEK2 CHLSN CHRM3 CHRNA3 CHSY1 CIMAP1B CIROZ CLDN14 CLEC16A CLN3 CLPTM1L CMIP CMSS1 CMTM6 CNNM2 CNOT1 CNTN5 CNTRL COBLL1 COL11A1 COL4A4 COL5A1 COL8A1 COL8A2 COLEC10 CPEB4 CPED1 CPN1 CR1 CRHR1 CRP CRTC1 CRY2 CSK CSMD1 CSNK1G3 CTLA4 CTSH CTSS CUBN CXCR5 CYP19A1 CYP1A1 CYP24A1 CYP4A11 CYP4F2 DAB2 DAB2IP DACH1 DAGLA DAP DCHS2 DCLK1 DCSTAMP DDX1 DENND1A DENND1B DENND4A DEPDC5 DGKH DIPK1A DIS3L2 DKKL1 DLG2 DMRT1 DNAAF10 DNAH11 DNAJC13 DNAJC27 DNM3 DNMT3A DOCK3 DOCK4 DOCK6 DOCK7 DOCK8 DOK7 DPEP3 DSCAML1 DTL DUXA DYM DYNC1I1 EDC4 EDEM2 EEFSEC EFCAB13 EFEMP1 EFHD1 EFR3B EGR2 EHD3 ELF1 ELMO1 ELOVL2 EOMES EPDR1 ERAP1 ERAP2 ERBB3 ERBB4 ESR1 ETS1 ETV6 EVI5 EXO1 EXOC3L4 F13A1 F2 F2R F5 FADS1 FADS2 FADS3 FAM117B FAM171A2 FAM234A FAM3B FAM3C FANCA FAS FBXL19 FBXO39 FCER1A FCGR2A FCRL3 FER FERMT2 FFAR4 FGB FGFR2 FGFR4 FLACC1 FLI1 FN3KRP FNDC3B FNDC4 FPR3 FTO FUBP3 FUT2 FUT6 FUT8 G6PC2 G6PD GAB2 GAK GALNT2 GATA3 GATD3 GC GCDH GCK GCKR GCSAML GDF5 GFPT2 GHSR GIPR GLB1 GLIS3 GLS2 GNA12 GNAS GOSR2 GP1BA GP6 GPAM GPATCH1 GPLD1 GPR35 GPR65 GRAMD1B GREB1 GRIK1 GRIN2A GRK5 GRM5 GRTP1 GSDMA GSDMB GUCY1A1 GZMB H1-6 HCN4 HDAC9 HECTD4 HELQ HERC2 HFE HGFAC HHIP HHIPL1 HIP1 HK1 HLA-B HLA-C HLA-DOA HLA-DPA1 HLA-DPB1 HLA-DQA1 HLA-DQA2 HLA-DQB2 HLA-DRA HMG20A HMGA2 HMGCR HNF1A HNF1B HNF4A HPS5 HRG HROB HSPA1L HTR4 HTRA1 HYKK ICAM1 ID4 IDUA IFIH1 IFT54 IGF1 IGF2BP1 IGF2BP2 IKZF1 IKZF3 IKZF4 IL10 IL12B IL12RB2 IL13 IL17F IL17REL IL18R1 IL18RAP IL1R1 IL23R IL2RA IL2RB IL33R IL36R IL38 IL6R IL7R ILRUN INAVA INSR INTS12 IP6K3 IPPK IRF1 IRF4 IRF8 ITGA1 ITGA4 ITGAM ITGAX ITLN1 ITPA ITPK1 IVD JAG1 JAZF1 JCAD JMJD1C KANSL1 KCND3 KCNE1 KCNH2 KCNH7 KCNJ11 KCNJ12 KCNJ16 KCNJ6 KCNN3 KCNN4 KCNQ1 KIAA0825 KIF1B KIF21B KIFAP3 KITLG KLHDC8B KLK3 KLKB1 KMT5B KNG1 L3MBTL3 LACC1 LACTB LAMA5 LCORL LDHA LDLR LEF1 LEKR1 LEPR LHFPL6 LIG3 LIN28A LIN28B LINGO1 LINGO2 LIPA LMO1 LMTK2 LPA LPAR1 LPL LPP LRIG1 LRMDA LRP1 LRP5 LRRC34 LRRK2 LSP1 LTBP1 LTBP2 MACIR MACO1 MAD1L1 MADD MALT1 MAML2 MAML3 MAP2K5 MAP3K8 MAP4K2 MAPK1 MAPT MARK3 MC1R MCCC1 MCF2L MCM8 MCPH1 MCUB MDM4 MECOM MEF2C MEF2D MEIS1 MERTK MET METTL25B MEX3C MIA3 MICA MICAL3 MIPEP MLANA MLIP MLLT10 MLPH MLXIPL MMAB MMP15 MNAT1 MOV10 MPC2 MPP3 MPP7 MPV17L2 MRAS MS4A4E MSMB MSRB3 MST1 MTCH2 MTHFD1L MTHFD2L MTHFR MTIF3 MTMR11 MTMR3 MUC1 MUC19 MUC22 MYH6 MYLIP MYNN MYO1B MYO9A MYO9B MYRF NAA25 NAALAD2 NAB1 NBPF3 NCAN NECTIN2 NFE2 NFKBIE NHEJ1 NHS NISCH NKX2-5 NLRP3 NME7 NME8 NOD2 NOP9 NOS1AP NOS2 NOTCH4 NPLOC4 NR1H3 NR5A2 NRG1 NSF NT5C2 NUCB2 NUDT19 NUP205 NUTF2 NYNRIN OAS3 OPTN OR51B6 ORC4 OVOL1 PABPC4 PADI6 PAPPA PAPPA2 PARK7 PAX3 PBRM1 PBX2 PCCB PCIF1 PCNX3 PCSK5 PCSK9 PDE2A PDE4D PDE8B PDGFRA PDILT PDXDC1 PDZK1 PEAR1 PECR PEPD PER3 PEX5L PGS1 PHACTR1 PHC1 PHGDH PHLDB1 PHTF1 PIGU PINX1 PIP4K2B PKD2L1 PLA2G6 PLA2G7 PLAG1 PLAT PLCB4 PLCE1 PLCL1 PLCL2 PLD4 PLEC PLEKHA7 PLG PLPP3 PML PNPLA3 POC5 POLG PON1 POU5F1 PPARA PPID PRDM11 PRDM16 PRKAG2 PRKCA PRKCE PRKCZ PRKD2 PRNP PROC PROCR PRORP PRRC2A PRSS1 PSCA PSKH1 PSMD3 PSORS1C1 PSRC1 PTCH1 PTPN11 PTPN2 PTPRD PTPRR PUS10 PXK PYROXD2 QPCTL QSOX2 R3HDM2 RAB11B RAB14 RAB25 RAB3GAP1 RAD51B RARB RASGRP3 RASIP1 RBM6 RBP3 RCL1 RERE REST RET REV3L RFWD3 RFX6 RGS14 RGS17 RHBDL2 RHOD RHPN2 RIN3 RNASET2 RNF145 RNF146 RNF186 RNF212 RNPEP RORA RORB RPGRIP1L RPS6KA4 RREB1 RSPO1 RSPO3 RTKN2 RUNX1 RXRG RYBP RYR3 SBNO1 SBNO2 SBSPON SCARB1 SCMH1 SCN10A SCN5A SDHAF4 SEC16B SELP SEM1 SEMA3A SERPINH1 SF1 SGSM2 SH2B1 SHARPIN SHBG SHROOM3 SHTN1 SIAE SIK3 SIRPB2 SKIC2 SLBP SLC12A7 SLC12A9 SLC14A1 SLC14A2 SLC15A1 SLC15A2 SLC15A4 SLC16A10 SLC16A9 SLC17A1 SLC17A4 SLC1A2 SLC22A1 SLC22A11 SLC22A12 SLC22A2 SLC22A23 SLC22A3 SLC25A44 SLC25A45 SLC2A2 SLC2A9 SLC30A7 SLC30A8 SLC34A1 SLC35F1 SLC38A9 SLC39A6 SLC39A8 SLC44A4 SLC45A2 SLC4A7 SLC5A6 SLC6A13 SLC6A20 SLC7A5 SLC7A6 SLC7A9 SLC9A4 SLCO1B1 SLCO1C1 SLFN14 SLIT3 SMAD3 SMAD7 SMARCA4 SMG6 SNCA SNTB1 SOCS1 SORCS2 SP140 SP7 SPATA31H1 SPDYE9 SPIB SPON1 SPRED2 SPTBN1 SPTY2D1 SRBD1 SRPRB SRR ST3GAL4 ST6GAL1 STAB1 STARD13 STAT2 STAT3 STAT4 STK33 STN1 STXBP5 STXBP6 SUCLG2 SUGP1 SUPV3L1 SUSD2 SYCP2L SYK TACC3 TAGAP TAOK1 TAP2 TBC1D21 TBL2 TBX2 TBX5 TCF4 TCF7L2 TCHHL1 TENM4 TERT TET2 TF TFAP2B TFDP2 TFR2 TFRC TG TGFBR1 THADA THEM4 THRB THSD4 TIMD4 TIMELESS TIMM23 TIMMDC1 TKT TLR1 TMCC2 TMCO1 TMEM17 TMEM175 TMEM254 TMEM258 TMEM263 TMPRSS6 TNFAIP3 TNFRSF11A TNFRSF13B TNFRSF1A TNFSF14 TNFSF15 TNIP1 TNPO3 TNRC6B TNS1 TNXB TOMM40 TP53 TP63 TPM4 TRA TRAF1 TREM2 TRHR TRIM31 TRIM4 TRIM46 TRIM47 TRIM66 TRIM8 TRIP11 TRPS1 TSBP1 TSEN15 TSEN34 TSHR TSLIG3B TTC3 TTC39B TUBD1 TYK2 TYMP TYR UBASH3A UBE2E2 UBE2L3 UBE2Q2 UBE2Z UCK2 ULK4 UMOD UQCC1 USF3 UST VAV3 VIPR2 VLDLR VPS26A VWF WDFY4 WDR37 WDR72 WFS1 WHRN WNT10A WNT11 WNT16 WNT4 WWC2 XKR6 XPO7 XXYLT1 YAP1 YDJC ZAN ZBTB38 ZC3H4 ZC3HC1 ZCWPW1 ZFHX3 ZFP36L1 ZFP90 ZGPAT ZKSCAN3 ZKSCAN5 ZMIZ1 ZNF101 ZNF341 ZNF365 ZNF462 ZNF483 ZNF827 ZNF831 ZPR1 ZZZ3

Column: mmc4.xlsx-Table_S3B-1st_clone
Caption: account for less than 500 kb in total length per line (see below and **Table S3**)  Table S3. CNV Analysis of the 222 iPSC Lines, Related to Figure 3
Genes (6): C2 C4A C5 C7 C9 SUPT20H
